Paper: PMC9697167
Source: Rummagene, which extracts columns of genes from supplementary tables. Genes are given as human symbols even where the study used another organism, and not in the table's order.

Column: plants-11-03073.nxml--Sample_Code
Caption: Carmignano (Tuscany, Italy). The overall information of all analyzed fig cultivars is reported in **Table 3**  Fig cultivars investigated in the present studyF1F2F3F4F5F6F7F8F9F10F11F12
Genes (10): ATP5PF, F10, F11, F12, F2, F3, F5, F7, F8, F9
